Paper: PMC9685920
Gene lists read by software from the paper's tables and supplementary files (Rummagene). Names were converted to human gene symbols, whatever the organism studied; row order is not kept.

Column: 13073_2022_Article_1135.nxml--Gene
Caption: with good imputation quality in the FinnDiane GWAS data. In addition to the abovementioned GTF3C**5**  Association with cardiometabolic endpoints for lead gene variants significant in WES+WGS meta-analysis or GWAS replicationGENEDEFT1PSBDSLIPCGTF3C5TRMT5RBM47MARCHF10RYR3
Genes (5): FNDC3A GTF3C5 LIPC PPIC ZNF274

Column: 13073_2022_Article_1135.nxml--Unnamed_0
Genes (7): GTF3C5 LIPC MARCHF10 RBM47 RYR3 SBDS TRMT5

Column: 13073_2022_1135_MOESM1_ESM.docx-3-Gene
Caption: Type **1**  Additional file 1: Supplementary material. A combined document including all supplementary tables (Tables S1-S11), figures (Figs. S1-S7), and code (Text S1)
Genes (21): ANO9 CAPZB CFAP206 FNDC3A GABRG3 GTF3C5 IFNW1 KRTAP13-1 LBP LIPC MARCHF10 METTL16 MYO15B NOCT NRG1 OVCH1 PPIC SBDS SYNE3 TET1 ZNF274

Column: 13073_2022_1135_MOESM1_ESM.docx-5-GENE
Caption: Type **1**  Additional file 1: Supplementary material. A combined document including all supplementary tables (Tables S1-S11), figures (Figs. S1-S7), and code (Text S1)
Genes (5): APOB APOE CETP LIPC PCSK9

Column: 13073_2022_1135_MOESM1_ESM.docx-6-1
Caption: Type **1**  Additional file 1: Supplementary material. A combined document including all supplementary tables (Tables S1-S11), figures (Figs. S1-S7), and code (Text S1)
Genes (22): ANO9 CAPZB CFAP206 FNDC3A GABRG3 GTF3C5 IFNW1 KRTAP13-1 LBP LIPC MARCHF10 METTL16 MYO15B NOCT NRG1 OVCH1 PPIC RBM47 SBDS SYNE3 TET1 ZNF274

Column: 13073_2022_1135_MOESM1_ESM.docx-8-GENE
Caption: Type **1**  Additional file 1: Supplementary material. A combined document including all supplementary tables (Tables S1-S11), figures (Figs. S1-S7), and code (Text S1)
Genes (10): AKAP3 CYP3A43 GTF3C5 LIPC MARCHF10 PTGER3 RBM47 RYR3 SBDS TRMT5
